Paper: PMC10053054
Source: Rummagene, which extracts columns of genes from supplementary tables. Genes are given as human symbols even where the study used another organism, and not in the table's order.

Column: 10020_2023_636_MOESM6_ESM.xlsx-A_-_TSO_mutations-Homo_sapiens_refseq_GRCh38_p9_o_Genes
Caption: TSO analyses of refractory YST (YST-R) tissues (n = **6**)  Additional file 6: Data S1. Raw and processed mass spectrometry data of YST(-R) tissues and TSO assay data
Genes (61): ADGRA2, ARID1A, ASXL1, ATM, AXL, BRCA2, CD276, CHD4, CSF3R, DDR2, DNMT1, DOT1L, EML4, EP300, ERCC2, FANCA, FANCF, FAT1, FGFR4, FLT4, GRM3, H3-4, IDH1, IKZF1, IL7R, JAK1, KDM6A, KEAP1, KMT2A, KRAS, LATS2, MLH1, MSH2, MSH3, MSH6, MST1, NCOR1, NEGR1, NF1, NOTCH1, NRG1, NSD1, NTRK1, PIK3C2G, PIK3CD, PTPRT, RECQL4, RNF43, RPS6KB2, SETBP1, SMAD4, SOCS1, SPEN, SPTA1, TCF3, TOP1, TP53, TSC2, XRCC2, ZFHX3, ZNF703

Column: 10020_2023_636_MOESM6_ESM.xlsx-B_-_TSO_amplifications-YST_1
Caption: TSO analyses of refractory YST (YST-R) tissues (n = **6**)  Additional file 6: Data S1. Raw and processed mass spectrometry data of YST(-R) tissues and TSO assay data
Genes (5): ALK, CDK4, FGF23, FGF6, MYCN

Column: 10020_2023_636_MOESM6_ESM.xlsx-B_-_TSO_amplifications-YST_3
Caption: TSO analyses of refractory YST (YST-R) tissues (n = **6**)  Additional file 6: Data S1. Raw and processed mass spectrometry data of YST(-R) tissues and TSO assay data
Genes (8): ALK, ATM, CHEK1, CHEK2, FGF23, FGF6, MDM4, MYCN

Column: 10020_2023_636_MOESM5_ESM.xlsx-C_-_Oligonucleotides-Gene
Caption: used (tumor) cell lines were cultured as described previously and summarized in Additional file **5**  Additional file 5: Table S1. List of used A) cell lines, B) inhibitors, C), oligonucleotides, and D) antibodies
Genes (33): ACTB, AFM, AURKA, AURKB, AXL, BRAF, BTK, CLDN6, CSK, EGFR, ERBB2, FGFR1, FGFR2, FGFR3, FGFR4, FLT1, FLT4, GAPDH, HCK, IL6, KDR, KIT, LCK, LYN, MET, PARP1, PARP2, PDGFRA, PDGFRB, RAF1, RET, SRC, YES1
